Paper: PMC9468270
Gene lists read by software from the paper's tables and supplementary files (Rummagene). Names were converted to human gene symbols, whatever the organism studied; row order is not kept.

Column: Table10.xlsx-sTBI_vs_Control-gene_ID
Caption: Click here for additional data file
Genes (2447): GPM6A DBNDD1 DNAJC16 DCX KCNN1 BHLHE22 PRICKLE2 WDR73 PPP1R16B DHTKD1 KCNJ6 SLC4A4 KCNQ5 KATNB1 NEUROD6 GLIS2 NLGN1 MAPK12 TMEM114 AIF1 ANKRD12 ALOXE3 RBPJ PSIP1 IL1A DESI2 SPSB4 SLC7A1 GREM1 NCOA5 SHCBP1 MIGA2 ZNF462 TMEM158 PRKCE TCF7L2 EIF5A2 ERF DUSP16 STAT6 TNN RNF182 LHFPL3 ZNF189 LAMP5 PRR32 BCDIN3D TIMP4 SYNJ2 CES5A RLBP1 CCDC62 GRXCR1 CBL CPNE6 GALT ELOVL1 ASS1 NAA60 KIT GPR4 INTS7 TAC3 GPR26 ATG2A RIMBP2 USP11 VAT1 CSDC2 TK2 RO60 COL26A1 CAPN15 HSD3B7 SSC4D SDCBP2 PLAC8 RRAD ADCY8 DTX4 IL1RAPL1 TSPAN15 SPR LGI1 FZD6 ARSA DRC11 ARAF MPZL1 EEPD1 KLHDC8A NKAIN1 OCRL ABHD6 PLEKHA5 QRFPR PLEKHG2 MACIR ACER3 BBX GJC1 CPT1B PKIB CCDC28B NUCB2 RBMS2 NPPC PATZ1 VPS37C BCOR AKR7A3 CDKL4 ZNF703 EDNRA GANAB RUBCN GPR155 LRRC4 UTRN MARS2 ODR4 CENPQ NKIRAS1 CARD19 YES1 ERG RGS14 ADCYAP1 SERPINB9 KIFAP3 SDK2 HELZ BAG4 CD93 PPP3R1 MRPS15 BAIAP2 UBAP1L MTM1 PNMA3 GRM5 TACR3 RFC5 STARD8 LRCH1 SLC17A6 ZNF280D CCDC71L HTRA3 TERF2IP SMYD5 TAF2 ZFP57 SDC1 KIAA0408 SHROOM2 ANXA11 PIP5K1B PLEKHG5 ASIC2 SLC25A51 XAF1 ENDOG MYH7 PSRC1 RILPL1 CCN2 SAPCD2 BCL7A EMID1 TSPO AADAT ZBED3 ZMYND11 NEUROD1 RHBDL2 OR1F1 CMTM7 SCAI MAGI3 TJP1 HHIPL1 INAVA ARHGAP17 PGR LRRC43 SLC49A3 STON2 RBM3 CERS1 CARD9 TRIL FXYD6 CYP2S1 AIFM3 DSN1 ARHGDIB CMC1 DENND1A MOG SOX5 HTR2A CA14 SLIT1 IRGQ ZNF652 MIDEAS TTL RPS27 JPH4 TBCK CDK2AP2 AARSD1 CHRM4 C1QA INPP5D MAGEH1 DDO PYCARD CACNG8 SNCA SKIL KCNJ8 PDK1 CBFA2T3 RIPOR3 SP4 ZIC1 GOLGA3 SEC14L5 RGS6 ANAPC1 TNFRSF25 ALPP PACC1 SERPINA5 DBI OSBPL9 TOX UBE2V2 NR4A3 IGSF3 NDUFAF4 CNKSR3 GOLGA7B ZFP1 ALDOB CASTOR2 IL36RN EGR4 ROBO2 CTXN2 C2CD4C CBLN1 ASGR2 HLA-A AQP11 SYNPO DCTD TENM4 TOGARAM1 PLXNA2 SH2B2 BBS1 RABGAP1L DEPP1 KSR1 MCMDC2 ECH1 ARPC1B UNC119 NOL6 PLXNA3 CCNF GPR153 CNTNAP4 ARL6IP4 GMPPA SLC19A2 ANO3 PDE2A AOX1 KIAA1755 FOXRED2 DNMBP SAP130 PLPPR1 ELMOD1 IL4R MCM7 KCNK6 C2orf66 ITGA9 TMX3 PPARG ADRA1A IGSF10 NWD2 SAXO6 SLC2A3 NUAK1 ZFP37 TMEM130 SLC75A1 FAM149A NFKB2 SLC1A2 DHCR24 ERBB4 NFIA PPIL4 KCNK2 CALCB MGAT4B SCRT1 DPPA4 ENTHD1 PLA2G2C USP25 HMGCR MSX2 ANPEP OPCML STIM2 TRPC6 ARX CARNS1 COL8A1 RDH10 CRHBP DOC2A CALHM2 MAP2K1 NR0B2 EXT1 COL19A1 PPM1J E2F1 NPAS2 SLC18B1 CRACR2B RGS17 NAB2 LGALS3 ATL3 PDXK PNMA1 CFAP20DC CKAP2 TFCP2L1 CILK1 PLXNB1 PVALB PLA2G2D HEBP2 SLC29A4 CTXN1 RELL2 ZNF423 NETO1 RFFL CBFA2T2 C11orf16 GPSM2 ACTN2 KRAS RAB3C SPCS3 THAP3 SLIT2 KCNH3 PPM1N MAGT1 SLC30A3 TRDN MYBPC1 RNF112 ANKRD11 HSD17B13 XK PRRX1 CCL3L3 NT5DC2 NDNF MAPK1 MTHFD2 ADAMTS6 GIMAP1-GIMAP5 EXTL1 ABHD2 RBM14 SLC8A1 NAP1L3 HBEGF OLIG2 S100A9 ABI2 ADGRB3 NEXMIF CCDC27 LOXL1 CLDN19 ABCA1 TAMALIN CDHR1 CDK17 CDK5R2 OTUD1 POLR3A ECM1 FCHO2 CIDEA CYP26A1 MAD2L1 MAGI2 RSPO2 PTPN4 B3GAT1 MNS1 MATCAP1 UNG CBLN4 RNASEH2A PCDHB4 NUSAP1 ERN1 CPNE9 BRINP3 ANO4 FKBP5 GLS SLCO4A1 RABGAP1 SGCZ IRAG1 PPP3CA RAB3D NSMF OLFML2A RAB7B HIPK3 TM9SF3 SHISA7 HOPX TRPC3 GFRA2 SAMD5 FREM2 LY6E GNG8 FOXO6 PKIG SMIM1 GRIN1 IRX1 GLYR1 STAM LONRF3 SCGN PAXX UCN2 TUBGCP6 TRIM2 MRE11 XPNPEP3 QDPR VWA3A XIAP SAMD12 POLR1B RND1 SIPA1L1 C11orf71 DGKB CCDC17 SLC16A13 EGR1 SEMA4F TCF4 NECAB3 ZSWIM9 IPO5 TRABD2B PHF8 HES1 GPRC5A ACVR2B KCNH4 GAS2 HSPB8 LCN2 ARL5C ANAPC7 ATP2B3 DCUN1D1 EPHB2 CERS6 VPS13A SEC61A1 XRCC4 PITPNM2 SMARCD3 GOSR1 ZBTB7A TMEM200A CASP4 RAB40B AQP9 C12orf42 LIN28A NPAT ZBTB43 PLCB4 RASSF4 PLCL2 VPS39 FEZF2 LRG1 LRRC17 INSYN2A SV2C PRRC2B CEP250 ENG FRMD5 P2RX6 LSP1 ITGB1 LRATD1 GPC3 LRP4 FBN2 ILDR2 LPAR3 SEPTIN3 CTXN3 ZIC5 JAG1 TBX1 C2CD5 GYPC TP53INP1 FILIP1L SLAMF9 NECAB1 ZFR ZKSCAN1 SYT12 GNB3 CTU1 MS4A6A ELP6 NOL10 VLDLR PCDH19 SPPL2A PDIK1L TMOD4 INPP5F FGD1 GAMT PRR5L HPS3 ASPA NR5A1 PDZRN3 GSE1 CSRNP3 MYO18A SPN CCDC117 TNKS2 RGCC RNF145 PIP4K2C ADAT3 KITLG PRKAA2 CD83 ALCAM KCNC2 PCGF5 OSTF1 SCN3B CHST8 WWC2 LCLAT1 CA2 ARMC8 JAK3 NTRK2 MED18 TMEM74 H3C10 GNB4 GLIPR1 KCNS3 SPMAP2 RAPGEF2 CRYBG2 HSBP1L1 AZIN2 CFTR NTNG1 TSLP ZMIZ1 ANGPT2 INSIG2 HCN2 EMX2 TSHZ1 MRTFA ANO6 OBSCN AKT2 MAP3K4 NTRK3 TNFRSF12A SEMA3A HPSE WDR7 RGS8 NR3C2 TCF7L1 CMTR2 TRPM6 PRR36 SKA2 CCNQ CNKSR2 SLC66A2 OAF GTPBP3 NR4A2 LRMDA PHYHIPL IL13RA1 IRAG2 KCTD16 TULP4 ICAM5 RALGAPA1 COL23A1 GPR173 ZNF705A PHLPP2 MICAL1 MAP3K13 PCBD2 BCLAF1 MYH11 AMPH LAMB2 TPPP FAM53B H1-10 MAFK CNR1 NHLRC3 TRAPPC12 FPGT RBM20 GCKR FBXL14 CACNG3 NKD1 CACNA1D ASIC4 CSF1R FNBP1 GDPD1 VAV3 TPD52 BFSP1 TRPC4 PET100 PAQR9 SYNPO2 MINDY3 RPS6KA3 CDH7 PLPPR4 CNTNAP5 TAC1 RNF2 NLGN3 GPT2 DND1 CLMN TAB1 GPD2 ASPHD2 CREG1 CDH5 UQCC2 LY86 MOV10 XXYLT1 CCDC112 POLR3F TNF SYK EPS8L2 CHKB TPRA1 RCOR1 RCN3 SPSB3 PLLP ZBTB11 STK4 ORMDL3 NGB MANEAL SEZ6L EP400 SH3D19 EMP1 FHDC1 PANK3 NGEF PBX4 RANBP1 ZNF831 DHX8 VANGL1 MON2 LAMA4 PEX5 KLHL26 CACNA1H UNC5A SPTLC2 POLR3B MEGF8 GPRIN3 LEMD3 ADAMTS15 FAH TMOD1 HSPA2 PPP1R1B NMRAL1 LMF1 ITPKA SLC50A1 NEDD9 EIF2AK2 OPN4 CSNK1G1 RPRML TACC1 RBP1 CBX6 PER2 GLI4 SPX DACT2 ABCC4 DLX5 IRF3 ITGA2B OGFRL1 CLSTN1 S100A8 RGL3 SEMA3C GZMM GRM3 SMC5 HEBP1 RNF150 HPDL GNGT2 CFD HIGD1B GTF2A1 IVNS1ABP GRIA2 LYZL4 FAM91A1 LRRK2 COL20A1 CACNA1E CDS1 COL24A1 CHCT1 ZMAT4 SORCS1 GRIK2 IGSF11 GNG7 CLCN2 ALKAL2 SOCS4 MYO1B VXN ARHGEF18 GLI3 ANKRD33B E2F3 ACTN1 LYPD6B ADCY2 ZNF346 SPTY2D1 MAP3K3 SMTN CHRDL1 PLPPR2 ZIC2 POLDIP3 TMEM8B SERPINF1 VCPIP1 TASOR SEZ6 SF3A1 TTC22 TMEM185B ARPP21 THRAP3 CHMP6 CCN4 CALN1 NCAPD2 TIMELESS SCARB2 GRIN2B UNC13D MCHR1 HYCC2 RTN4IP1 CYP26B1 DENND2B ZBTB2 PRKD1 IGFBP1 SCUBE1 KHK PLEKHH1 ABTB3 FIBIN DIP2B KIAA1328 DIAPH3 ARL15 MMP17 GUCY1A2 JAK2 ARG1 DLG4 ADAM9 LRP1 ADAM33 SMPD3 ARHGAP15 CEMIP2 RINL AP5S1 OR51E2 SETD2 RPL37 C2CD2L COL9A2 PCDH7 PIPOX PTBP2 DIAPH1 AFP PWP1 PTGDS SEMA3B ARC PIP4K2B ELFN2 STOX2 SH2D5 ABHD13 NEIL1 RPUSD1 WBP1 ABHD17C EPHA5 RMND5B NMT2 ANKRD49 ATG4D F8 FOLR1 PIP5KL1 ATG9A GLG1 TXNDC16 KCNJ16 ITPK1 NPHP1 AGO1 SLC7A10 ASTN1 ANTXR2 PIGM TMIE PKMYT1 HIP1 S100A3 NEK7 DYRK2 NPY KCP GRIA3 ESF1 RCN1 CREG2 TP53BP2 MYH8 KCNJ4 RIMS2 TRIM47 NAGA GPR88 KCNV1 CYP27A1 TBR1 ZNF644 MIOS OTOS SERPINA11 ZNF445 PCDH1 RGL1 RASA2 ZNF385A SDF2L1 HMCN2 TSPAN11 MGAT5 SPRED1 PLEKHD1 CSPG4 NSF MDP1 GABRA4 TRIM54 TAF6L SLITRK6 FAM81A DKK3 ITPR2 CRTAC1 PCP4 CCDC157 PTBP3 RGS9 GRIA1 HACD2 ERCC8 CD300LF NFRKB OLFML2B GNAZ SEL1L PF4 RBM24 HDAC7 HS3ST2 C1orf210 DCDC2 RETREG1 RHBDL1 SWAP70 RPS15 SPATS2L EPM2A C8orf34 ZMAT2 FCER1G SHD SLC18A3 KIAA1549L SLITRK4 SMPD4 MAF LRRTM4 PRDM2 SOS1 CTRB2 TEX9 ROCK2 TSPAN5 DYNLT5 FAM110A BOK GFAP ZHX3 TIFAB LAMA2 GEMIN8 RAB11FIP3 GABPA PRR16 PCTP ELN GPKOW KCND1 TBX3 PLEKHG1 PLVAP BCAT2 HOGA1 CCDC167 FGFR1 RASD1 CD68 CPNE7 PTCHD1 NRTN LEF1 TAOK1 FLT4 BCL11A JUNB EIF2AK3 MYO10 SPA17 SORBS2 NFIX NFIB PRORP SERTAD1 SYNPR RNF152 ITSN1 SPEG GLDC TBL1XR1 KLHL17 PCMTD2 MORN2 CORO6 RASL10B IGSF21 IL1RAPL2 CCDC92 LRRC8B KPNB1 HIVEP2 TNKS PRSS12 RIBC1 FAM117B CIART BDNF ZBTB18 ASB11 BRI3BP ARNT2 RELN NEXN QSOX2 MPI EMC1 SYNGAP1 NUP98 PTPRG CEP57L1 IGFBP4 MAN2A1 LZTS1 MKI67 PRR22 SPATA20 RASGRF2 FAN1 TVP23B CLYBL ABCC9 DERA WNT2B DIPK2A VSTM5 ACBD4 SVIP NUMB ADAMTS9 NANOS3 SAMD8 KIF22 PCDHA2 TPPP3 DDAH1 FICD PIAS1 EXOSC8 SARDH C4BPB MGST2 LRRC10B GRM6 NXPE3 TLE4 TRIM16 MAPK9 MFNG BAZ1B GPAT2 RAB3GAP2 UPF2 TMEM192 TET1 PAK6 PRKCH SERPINB1 KLHL14 CLSTN2 KCNMB2 NLRX1 ZFHX3 PDZD2 CAPN1 CAPN10 TET3 RAP2B MMP16 CELF5 CYBA RAB3IP TSHZ3 FAM163B LRRC75A MT-CO1 BLM TLNRD1 WNT16 LIFR LRRTM1 KATNBL1 MYCL ZNF804A MYH13 ZC3H7B ELMO3 TMEM63C TMEM196 SSTR4 INPP4B TMEM181 GLI1 MAPK1IP1L RSBN1L USP15 ENOX1 FRZB XYLT1 NLK TMEM161A PBLD TMEM253 IL17B BRWD3 GABRB3 EEA1 NOVA2 EPB41L1 AKR1E2 LATS2 SGK1 ZNF292 IQCJ-SCHIP1 ZNF316 EFNB3 GPX2 INHA KHSRP ITGA11 PREX1 PRELID3A CKLF XKR6 COBL AUNIP C2CD3 PLXND1 NUP107 FGF18 KBTBD8 RXRG MPPED1 MAS1 NCS1 DLX1 IQSEC2 SALL3 PKD1 NYAP1 ACSF2 BLVRA QPRT TNRC6C SSTR2 CLCN7 P3H3 TSFM CHST15 MPND PCMTD1 ADGRB2 CCK SEMA4C TRAF3 CRACDL ZBTB41 CABP1 PRR12 NPTX1 SATB2 SLC40A1 SMIM22 ACVR1B DPP4 DNM1 ZNF665 NPTXR FZD8 ALPL PLCL1 HDAC4 SPRYD3 MATN2 SHC3 CASP9 PAK5 CDKL1 ITM2C CA7 PKDCC ATP8A1 SLC25A34 CIC CAMP RAI1 ANKRD29 GCHFR CIMAP1B CPNE8 TNPO2 ICAM1 CIT CRYAB SLC39A14 TMEM132E WDR13 KIAA0040 UPP1 CORT FOSL2 UNC13B PFKFB2 SLC37A3 CTHRC1 MARCHF6 WNT3 STXBP1 NME6 STEAP2 MED14 COL4A2 TRIP10 CMTM4 FBP1 SKIC2 YJEFN3 EI24 ZNF382 ADAMTS4 CLCN6 KCND3 EXOC6 ZNF25 PDCL2 CELF2 OVOL2 PRKCQ FGF14 DNAJB13 CROCC KCNG1 POU3F1 NEU2 BSN MFAP3L FCGR1A NAT2 SLC25A32 FBXL16 CIB1 PABPC1L2A PAMR1 LAP3 RPL13 DNMT3B TIMM10B AFAP1 ARHGAP10 UBA7 GPRIN1 ADM LRRC74A ZC3H6 STAC2 MAP4K3 SBNO1 HSD17B8 SNTG2 NPPA METTL26 NCF1 NIBAN2 SIRPA IFIT2 CCKBR CEP78 NMNAT1 SPINDOC VASN APC2 MOBP DCLK3 EDDM3B TMEM41A RAB5A SLC15A3 RLN1 TACR2 EMX1 ARID4A REEP4 BMPR2 NEURL1 ACOT4 MAGEE2 RICTOR DDC XDH DOK7 GRP ATPAF1 IL3RA OCM AAMDC SORT1 C1QTNF5 PCDHB3 SLC5A3 GPX1 DLC1 DSCAML1 MEST FBXO27 MMP2 KIF5A CASR SEPTIN11 SYTL1 GON4L HAUS2 RFLNB TPT1 JPH1 UBE3A ADGRG1 SHISA8 ACSL4 RRAGD ASIC1 COPS7B SLC39A10 PLEKHF1 PRB4 DNAAF11 FAM199X NEFH PLXNA1 SOX21 MYH14 ITGA4 KCNK3 GKN2 CCDC177 NFAT5 CEP112 KIF23 PCDH20 PIP5K1A FAM234B USP31 RYR3 HEATR5B VPS13B SCARB1 UVRAG CHRNA7 CARMIL3 SLK RCCD1 FBXL18 PRKCA CCDC106 PPARGC1B PTPRO CASP8AP2 NHERF1 DCP1B EBAG9 VWF UQCC3 PTPRB PEDS1 DHRS13 TMEM176A LMO7 NHSL3 UBTD1 SLC33A1 TANC2 AK2 COL7A1 CCN5 ABRA ARHGAP25 AP1G1 FAT3 EXT2 CLRN1 CENATAC HTRA4 TGS1 TNRC18 LTN1 ARHGEF7 NCAM2 TMEM209 YIPF6 SHISAL1 NSD1 VCAM1 C5orf34 TNS1 SLC12A9 VIPR2 SPON1 PLA2G7 CADM1 GABRA2 GAL3ST1 CADPS2 AGFG1 LRP8 CASTOR1 MTMR9 ITGA7 ATP6V0A4 KDM3A RWDD2B UBOX5 RDH13 WSCD2 PTGS2 GABRD PDLIM1 XPO7 RPS6KA4 TFRC GRM4 ARG2 ARMC6 BEST2 ABTB2 POGLUT2 TINF2 HPCA SRGAP3 APCDD1 WNT10A ADGRB1 CASQ2 NOTCH3 ITK CCDC80 SORCS3 CERCAM SHANK1 CWC25 FLRT3 PYGL HSPA12A TMEM131L VPS50 BCL11B MED13 TRPV4 SPP1 DNAJC12 CD164L2 TNPO1 LPL EFCAB6 ACE2 KRT25 GLTP RGS12 NPTN NME7 KAT2A PLCD4 RCOR2 KLHL42 IQGAP1 FUT4 ACTL6B SLC4A8 LRIG2 NRBP2 INAFM1 RSF1 DDI2 LHX6 OPN3 CD248 SLC35F4 RAB40C PRSS8 NCAN PCDH17 DBR1 RRP15 GTF3C1 ACHE FOXG1 SPOCK1 ITGA8 LRRC3B SCN3A HBB ERICH3 SMG6 MN1 AK4 ARFGEF1 CPLX3 RERG KCTD12 ZBTB16 SEMA4D BTG3 SHB CRK FLNA RAB43 WDR33 CPXM1 FZD10 RAC3 NEBL SLC2A13 ADRA2A COL11A2 HDIP1 SEMA3E CDYL2 DOK3 SLC30A7 APBA1 CFAP119 ICMT CCDC136 ZKSCAN2 FCGR2A FBLN2 TYROBP LDLR MSH2 MYL4 FAM124A FST OPHN1 WIF1 LONRF2 IL11 LTBP4 SLC20A2 TOPORS WDFY3 INF2 GLCE TNNC1 ANKRD37 TMEM178B MEF2C ROGDI NCOA2 CCDC175 SSTR3 CUEDC2 CDH11 POU6F1 KCNIP4 GLT8D2 GALR2 CACNA2D1 SLC25A16 RCHY1 WFIKKN2 HECTD4 LRRC4C MEX3C SLC35G6 EPN3 PPFIA2 ENKUR USP51 FAM107B ANGEL2 MTRF1L PILRB BCL6B EPN2 GPSM1 ZBTB7B PRKCD ZBTB14 ASCC3 USP27X PARD6B CAMSAP1 TM6SF2 CCDC85A STXBP5L PSEN2 GAS7 HPGD PPIP5K1 TET2 SLC30A1 EFNB1 WDR35 NRG3 LAMC1 MC4R SEMA5B GNA14 ZNF407 AKAP11 LMO4 HSPB3 S100A13 VIP RIC8A SST CIAPIN1 FAAH PXK GPX4 TRERF1 HAPLN1 MAN1A1 ADAMTS2 MAST3 STK17B BCHE PLP1 GPD1L POU3F2 DGCR2 XYLT2 RCC1L MED13L PAK3 DDX41 TNFSF15 FMO1 CRH CCNO C11orf86 CREM KLK6 PIEZO2 PCBD1 PXYLP1 LRTM2 FSTL1 KCNF1 GABRB1 AMN1 ELK1 BMP2 ZFX SNCAIP HTT OSBPL8 MRPL58 HAUS7 KLHL27 BSPRY KLHL28 TSPAN4 RNF207 HOMER1 NIPAL2 MYH1 RSPO3 CDK12 STT3A FAR1 RAPGEFL1 BRDT TFEB NEGR1 FHL2 PRAG1 DLG3 QSER1 ULK4 TMEM132B TRHDE MIB1 FUOM PPP4C TF INPP4A PRKCB FBXO41 SESN2 RHOB DDIT3 ACYP1 GAD2 SPC25 ANKRD63 PIERCE1 MMEL1 GTF2IRD1 EPC2 PTPN3 SDE2 DOK6 AKAP12 SPATA6 GUCY1A1 SLC5A7 RYR1 PTPRU UBE2QL1 SUN1 INTS5 RASA4 LFNG CLSTN3 KLHL30 PDIA5 SYT10 FAM20B WNT4 HS6ST1 GRID2IP MPP3 PCDHB14 HAPLN2 C1QTNF9B MYT1L MAP1LC3B ACADVL SHANK2 SEMA5A NSUN7 APOD KLHL32 FZD3 COA5 SLC43A2 APBB2 SPICE1 PTGR1 C1R H4C16 NEUROD2 ZBTB20 PIWIL2 P2RX3 KIF1A CPNE5 TACR1 POLR2A S100B SERTM1 ELAC1 DLGAP1 DHRS3 DEPDC7 ZNRF2 PTAR1 EEIG2 MAFB DCUN1D2 CDC42EP2 TSPAN17 NOX1 IFT56 GBE1 EVI2A AGAP2 OOSP2 PKD2 METAP1D CYBRD1 ATP1A1 TCERG1L PALM NNMT COL4A6 PDE1A NRAP KIF1B RD3L GPR137C TRAIP RHOG SLITRK5 ZNF839 KAT6A OLIG1 RAMP3 GNAT1 EPHB1 LRRTM3 GFPT1 SNX7 RSPH3 CRABP1 CEACAM16 CDC42EP5 PNPLA1 CMTM5 REV3L H4C8 TJAP1 PDCD6IP GSTA5 NTN4 PKNOX2 MCM6 HSD17B1 RASSF7 GRM8 PADI3 NKX6-2 PALM2AKAP2 USP18 HTR7 CDKN1A TLE3 POU5F1 BMX NUP58 SLC7A4 ITGB2 DCC STBD1 KCNH1 PPP1R14A CUX1 MTF1 ADAMTSL1 SLC7A11 KLHL29 PLK2 LARGE2 ATP2A1 DYRK1A CCDC8 KCNB1 MYH3 COL11A1 DOT1L EPHB4 HCN4 CHST6 APAF1 FGFBP3 SLITRK1 COQ4 EPHB3 MOXD1 TTPA CELSR2 SLC35A5 TMEM163 ANKRD34B DDN FAM168B CHAMP1 CBR4 MED20 ARL4D RXFP1 ZMYND10 FLRT2 PODXL2 PIGO CDC73 KPNA1 TRIM7 S100A16 CASK MSANTD1 CCDC13 TLE6 TMEM121B HTR3A PLCE1 SYNRG SLC4A11 ITGBL1 GHR LRRC58 SLIT3 KPLCE ITGA1 PHACTR1 ANKRD50 DLG1 TIPE2 EVA1B KIAA0753 GRB7 MOB1B LYSMD4 ATP2B4 PLPPR5 ATOH8 GDA NOL4 DQX1 GMCL1 MRGBP TMEM81 AR TSKU RPS6KA2 PRRX2 ALDH1A1 CCDC6 KIF2A CHRNA4 PREX2 CDH4 PTCHD4 BCAS1 LRRC57 BMP6 NOL3 CCDC32 ANXA9 UNC79 ZBTB12 BRAF LPCAT1 HMGCLL1 STXBP5 KRTAP10-7 SMPDL3B ZNF597 CYB561D1 KLHL11 TEKT2 KMT2D SSTR1 CORO2A MYO5B CDK6 FRS2 SELENOM ARHGAP22 HACE1 GPR62 LTB NAPEPLD PLAAT1 FMO2 RSPH6A MTCL1 CERS4 PATJ CLCC1 PELI1 C4orf50 MPP2 PCF11 B3GALT2 CDKN2C SLC16A7 PLCB1 SUN2 PDIA2 OGG1 EGFR CYP11B2 CTSK VSTM2B NINJ2 GNG12 MGARP HPCAL4 FGF1 TRPM3 MYL11 C1orf21 NOG TESC SEC31A CAPN12 SLC7A14 PPARD STX1B RUNDC3B ASCL2 SPMIP8 NXPH3 BAHD1 GJB1 PGM2L1 MEIS2 KIF16B TPBG MYOF CCP110 BST1 CTDSP1 SYT16 CEP43 IRF1 COL5A1 CLIP4 ZFYVE19 MAP9 PHYHD1 ZNF367 PCDH8 FAM217B CDC40 CCND2 GNA11 SORL1 NEDD4L ANKRD6 ACP5 PLCXD2 AHNAK ZCCHC14 USP13 ASMT NR2C2 GFRA1 ZBTB6 STX2 SEC16B NEK6 SYTL5 CREBBP DLG2 STK26 ELMO2 TMEFF1 VAMP8 HECTD1 CSRNP2 MYLIP CEP57 TBC1D5 HES7 PRKN IQGAP2 TMEM37 PRKD2 CEACAM4 C20orf96 SNX11 NR2E1 FSTL5 SSH1 MAMDC4 SOWAHA PBXIP1 TRANK1 SCML4 OTOF MMGT1 EBPL APLF ALX1 CHD5 PTPRK RASL11B HYI INTS4 DNAAF8 UNC45B SYBU TMPRSS5 PDP1 NTHL1 SLC25A40 PMCH GRIK3 WDFY4 IL6R SKI INHBB DOCK3 ETS2 RGS3 FASTKD5 IQCM SLC22A3 MTARC1 IGFBP2 TRNP1 RPS6KA1 PHLDA1 KCNK10 ADH1C PLD2 PLCH2 PRSS23 FCGR2B CNOT11 SEMA3D ZDHHC23 USP19 STC1 SART3 NOXA1 GUCY1B1 CHRM1 POLR1F LRRC8C MAP7D2 TMEM43 ADRA1B WNT10B NRAS IER3 EGR2 INPP5A KCNA3 LRP12 HSPA13 KCNIP3 MAN1C1 ZRSR2 AGGF1 NKAIN3 KANK2 SP8 AKAP5 ZDHHC8 ZNF609 PDPN BCAR3 PRDM4 CASQ1 PICK1 STX18 DDX31 SMAD2 RELT ATP9B GAP43 DOK5 TCP11L1 GIPR ITGA10 ARTN RPE CBR1 GPR27 SEC14L1 URB2 RECK SMC4 TONSL RORA ST14 ABTB1 FOXM1 IGF1R TOLLIP AGO2 GTF2H1 TPRN C10orf90 EMG1 DIP2C ELK3 CDR2 NR4A1 C9orf43 SNX20 MB21D2 ZNF667 SLC29A1 TASOR2 MRPL28 THSD7B ADRB2 MGA FKBP9 TFCP2 CCNG2 DHX9 ESYT1 SH3BGRL2 TH COX4I2 ADCY3 CLEC12A JADE2 BMPER KCNE2 CYRIA CPD LY6G5C SLC9A9 PLIN2 PROKR2 SLC35F3 STIMATE-MUSTN1 RBAK SLC30A4 ADRA2C THADA ARK2C C11orf98 ACVR1 CLINT1 CYP3A7 ATG12 RASGEF1C COLGALT1 ZSWIM1 RARRES1 CYP2J2 RAD50 TSKS DGKG DNAH17 ABCA7 SEPTIN6 RITA1 RAPGEF4 RASGEF1A PHF13 MCPH1 MTOR DUSP7 MMRN2 VIPR1 SLC1A5 SECTM1 MVP TNFRSF21 COL6A1 SIKE1 NRCAM SH3BP1 MPZ BCL9 OTULIN DLGAP2 GLIS1 KCNJ12 TMEM170B CNPY3 PISD ALKBH5 IGF2BP2 EIF3H GMFG PDYN KLHDC8B INKA2 KIAA0319 WFS1 PCDHB15 PIANP EAF1 FILIP1 CCR10 IMPA2 DCAF1 KLF10 RAD17 RSRC1 KCNC4 CA8 ST8SIA3 C16orf46 TMX4 BAIAP2L2 SHROOM1 BACE2 NEO1 GAPVD1 MALL THRA FXYD5 SLC1A4 LRP6 CNTLN TMEM215 CCDC42 FNDC3B COX6A2 CLASP1 CDH9 CLOCK POU2F2 KDM2B BHMT RALGAPA2 SHROOM3 INCENP SERTAD2 CDHR2 SFRP2 ZFTA GPC4 TUBB3 KDM4A MAP3K2 PAN3 ORAI1 TSPAN8 PPP1R18 FAM219A TM6SF1 NSMAF MBIP PHF12 PALMD RPRM HMCES HAUS8 MAN2A2 SLC8A2 PLEKHN1 WDR47 SCRN3 CLCNKA NLGN2 PWWP3B NUFIP2 CAMK2A TRADD INTS15 SGSM2 ASPM TPD52L1 FAM151B TMEM119 DUSP9 CMTM6 DIO3 BANP SND1 PPP6R3 HCN1 IER5 SAMD9 BCL9L HIVEP3 NFASC MSI2 NECAB2 RAC2 APC PDS5A ADARB1 HEATR1 GAD1 ORAI3 ZNF575 CCDC116 AJM1 HR MORC3 PROCA1 SERPINA4 LMO1 FLT3 SEMA4G LARP4 FAP CALB2 RBKS MCL1 CTNNAL1 SOWAHC CD44 CRYM TESK2 KLF5 JOSD2 AREL1 MEPE ZDHHC21 GCNT2 TMPRSS9 WWC3 ARHGAP18 EPHX1 TTR RPS6KA6 SERPINI1 ATP2A3 VASH1 SCX SYCP2 KNL1 NMBR CACNB2 NRP1 DNAAF19 PPP1R14B INHBA ARHGDIG NUMBL MAML1 CSRNP1 DCXR THSD7A PARP16 EXD2 MERTK LGI2 GPN1 MAB21L1

Column: DataSheet2.docx-4-Upstream_regulators_Growth_factors_and_cytokines
Caption: Click here for additional data file
Genes (39): JAG1 AREG PDGFB IFNL1 GDF9 NRG1 CNTF HGF IL1RN IL15 OSM IFNA2 VEGFA FGF10 AGT CSF1 IL1A TGFB1 TGFB2 IFNA4 NAMPT IL21 IL6 CSF2 EDN1 TNFSF11 FGF1 WNT3A EGF TNF TNFSF10 FGF2 INHA ANGPT2 TGFB3 IL1B PRL CCN2 INHBB

Column: DataSheet2.docx-5-Upstream_Regulators_growth_factors_and_Cytokines
Caption: Click here for additional data file
Genes (18): INHBA TGFB3 WNT3A EDN1 TNF CCN2 FGF2 MIF IGF1 ANGPT2 TGFB1 FGF1 IL1B TGFB2 IFNG AGT PRL BDNF

Column: DataSheet2.docx-7-Upstream_Regulators
Caption: Click here for additional data file
Genes (226): IL6 GMFG BDNF CCL1 IL1B NRG2 HDGF IL11 LTA ANGPT1 GH1 CXCL16 NTF4 MIF NRTN IL12A IFNA17 IL33 CCL13 CCL22 CCL2 LTB FGF16 CXCL9 ANGPT2 LIF CD40LG CCL7 CSF3 HBEGF NTF3 NDP KITLG IL15 IL36B PF4 FGF1 IK TIMP1 CXCL2 IL21 PGF GKN1 THPO IGF2 TNFSF15 FGF8 TGFB1 ANGPTL3 IL25 IL17D CCL24 VAV3 PRLH IFNL3 VGF IFNK IL1A BMP4 GDF9 CSF2 IL36A OSGIN1 CCL11 AMBN SOCS5 IL18 IFNE CXCL6 C5 IL1RN IL9 AGT CCL21 CCL15 TNFSF4 TNF CXCL1 IL10 IL5 PROK1 NGF BTC IL17C PRL FGF9 PTN LEP CSF1 TGFA CXCL10 IL17F TNFSF11 CTF1 NOG CCL3L3 TSLP SCG2 FGF10 NODAL CLCF1 MDK TGFB2 CCL18 INHBA CRH TXLNA PPBP VAV1 BMP7 CXCL12 IL17B FGF19 PDGFB TNFSF12 PDGFC CCL5 CCL19 IL36RN IFNA2 VEGFA IL17A EREG TNFSF13 IFNG VEGFC NTN1 IL23A EBI3 FAM3B CCL23 CX3CL1 DKK1 FGF4 EDN2 GAS6 BMP15 TGFB3 FGF21 HGF IL37 IL27 FGF7 IL32 FGF3 WNT7A IL7 AIMP1 GRN TNFSF9 LTBP4 CXCL13 IL4 CXCL8 JAG1 IGF1 PDGFD IL2 CCN2 CCL3 FGF5 REG1A INHA IL36G IL13 CYTL1 FGF23 IL22 FASLG OSM MST1 MYDGF SPP1 SLURP1 IFNW1 NRG1 AMH GDF15 XCL1 IL12B CXCL3 CNTF GDF2 WNT4 CKLF WNT1 IL24 WNT3A JAG2 TNFSF13B IFNB1 CXCL14 FGF6 CCL17 CLEC11A HSD11B1 BMP6 BMP2 NAMPT TNFSF14 CXCL11 NRG4 CSHL1 CCL4 MSTN IL3 CCN5 SCGB1A1 DKK3 IL26 IL19 CCL8 EPO WNT5A TNFSF10 AREG IFNL1 VEGFD FGF2 EDN1 FGF13 VEGFB GDNF GHRL GRP EGF

Column: DataSheet2.docx-12-Upstream_Regulators
Caption: Click here for additional data file
Genes (93): IL1RN VEGFB BMP6 TIMP1 VEGFC PDGFB CCN2 IL3 WNT5A FGF10 VEGFA CCL2 WNT3A IL15 NTF4 TGFB1 C5 BMP4 TNFSF12 DKK1 IFNG KITLG CNTF AMH NRTN IL18 JAG2 TGFB2 IL32 FGF8 FGF7 ANGPT2 SPP1 CX3CL1 GDNF CXCL1 MSTN LEP AREG WNT1 GHRL LIF CXCL8 IL33 CCL5 GH1 FASLG IL10 BMP2 INHA EPO IL1B ANGPT1 NRG1 IL4 AGT CSF3 IL17A CSF2 FGF2 HBEGF CD40LG IL6 FGF21 TGFB3 EDN1 EGF IL2 CXCL12 HGF IL13 CRH IL27 BDNF IL1A GDF2 FGF1 INHBA TNF NTF3 NOG OSM TNFSF13B IGF1 CSF1 PRL TGFA NDP NGF HSD11B1 BMP7 TNFSF11 IGF2
